Paper: PMC5896562 (part 62 of 67)
Gene lists read by software from the paper's tables and supplementary files (Rummagene). Names were converted to human gene symbols, whatever the organism studied; row order is not kept.

Column: NIHMS882515-supplement-Supp_Table_4.xlsx-GSEA_Genesets_Analyzed-Unnamed_305
Caption: to annotate differentially enriched biological pathways (Fig. 2b, c, Extended Data Fig. 4, and **Supplementary Table 4a–f**)
Genes (160): ACAT2, AK4, AKR7A2, ALDH5A1, ALMS1, ANXA4, AQP6, ATF2, ATP11B, ATP5PB, BANP, BATF3, BBX, BCHE, BCOR, BCS1L, BEX3, BMP6, BRD3, BRWD1, CCND3, CCNG2, CCNH, CCT8, CDC7, CEP350, CHD3, CHMP3, CIRSR, CLTC, CSGALNACT2, CXCL16, DCLRE1C, DGKA, EDARADD, EFNB1, EFTUD2, ERCC2, ESCO1, FAM8A1, FBXO16, FUS, GAA, GABPB2, GGT1, GLCCI1, GLYR1, GPI, GYPC, HCN3, HIVEP3, HNRNPAB, IFIH1, IGFBP4, IL13RA1, IL23A, INPP4B, IP6K2, IQSEC1, ITGA2, KCNN4, KDM8, M6PR, MANEA, MAP1S, MAP3K12, MAPDA, MED1, MFAP3L, MFN2, MRM3, MSH2, MTMR9, MXD1, MYO1C, NACC2, NCAM2, NDUFS4, NEU1, NMT1, NPM1, NR0B1, NRIP1, NUP62, OSBP, OSBPL1A, OSBPL7, PAIP2B, PAXIP1, PCMT1, PDCD2, PEX10, PGGT1B, PGRMC2, PIGW, PIK3R2, PPA1, PPM1D, PPP2R5E, PPP3CA, PRDX6, PRKD1, PRNP, PSMB2, PSMB4, RAD1, RAD51, RANBP6, RBPJ, RFX3, RHBDF1, RMND5A, ROR1, RPS2, RPS8, RXYLT1, RYBP, RYK, SDCBP, SENP2, SERGEF, SGK3, SH3BGRL, SKIC8, SLC25A36, SLC25A39, SLC2A4, SLC30A9, SLC38A7, SLC39A8, SMAD2, SMNDC1, SMOC2, SON, SRF, SSH1, SSPN, STRN, SURF4, TGFA, TIAL1, TM9SF3, TMEM216, TMEM245, TNFRSF12A, TRAM2, TRPC4AP, TST, UBE2D2, UBE2E2, UQCRC1, VKORC1, VPS37D, WDR90, ZDHHC17, ZEB1, ZMYND8, ZNF185, ZNF277, ZNF432

Column: NIHMS882515-supplement-Supp_Table_4.xlsx-GSEA_Genesets_Analyzed-Unnamed_306
Caption: to annotate differentially enriched biological pathways (Fig. 2b, c, Extended Data Fig. 4, and **Supplementary Table 4a–f**)
Genes (159): ACTR1A, ACVR2B, ADRB2, AGAP1, AK1, ALAD, ALG8, ANKRD33B, APBA1, ARHGEF25, ASPH, ATP5PF, B4GALT3, BABAM2, BCLAF1, BMP1, BRCA2, BTF3L4, BTG2, CA2, CCT7, CDC45, CDT1, CHD2, CHPF2, CHUK, CKAP5, CPD, CPT1A, DAG1, DBNDD1, DGCR2, DNM1L, DYRK4, EEF1A1, EFNB2, ERCC1, ERCC2, FASTK, FGF7, FLNA, FUT9, GALNT6, GGACT, GLI3, GSTM3, GULP1, H2AZ1, HAS2, HDAC3, HMGCS1, HNRNPAB, HSPA13, IFT56, INHA, IQSEC2, ITGA6, KAT6B, KAT7, KLF6, KLHL17, LEMD3, LIX1L, LMNB1, LTK, MAP3K11, MAP3K8, MCOLN3, MED13, METTL17, MGAT2, MPZL3, MSH5, MYO6, NCOR1, NFIA, NFU1, NR4A1, NRIP1, NUDCD1, OXCT1, OXCT2, PCDH9, PFKP, PGM2L1, PHF10, PHTF2, PLSCR1, POLD4, POLR2E, PPARA, PPIL1, PREP, PRKAA1, PSMA6, PSMB7, PYGL, RAB34, RABGAP1L, RACK1, RAD18, RAD21, RAD54B, RAF1, RALY, RB1, RC3H2, RFX3, RIMOC1, RPL19, S100A11, SAP18, SCAP, SEC24B, SEL1L3, SETMAR, SF3B4, SFRP1, SLC12A6, SLC6A8, SNRPD1, SNRPG, SOX7, SPAST, ST3GAL5, ST3GAL6, STX6, SZRD1, TARS3, TCN2, TFAP4, TFRC, TGS1, THAP12, TIMM13, TIPIN, TM9SF2, TMEM150A, TPD52L1, TRIM3, TRPC4AP, TSLIG3A, TXN, UBE2D3, UBE2E1, UCP2, ULBP2, USE1, VEGFA, VMP1, VPS26A, WASF2, ZDHHC13, ZFYVE28, ZNF34, ZNF557, ZNF592, ZNF599, ZZZ3

Column: NIHMS882515-supplement-Supp_Table_4.xlsx-GSEA_Genesets_Analyzed-Unnamed_307
Caption: to annotate differentially enriched biological pathways (Fig. 2b, c, Extended Data Fig. 4, and **Supplementary Table 4a–f**)
Genes (159): ABHD11, ABL2, ACAD8, ACSM3, ADSL, AFF1, AK2, AKAP10, ALG12, AMD1, ANAPC5, APEX1, ARCN1, ARHGEF28, BCS1L, BLTP2, BMI1, BRCA1, BTG1, CAB39, CANX, CAPS, CASP8AP2, CCNT1, CDK9, CENPK, CENPU, COMMD1, COQ8A, CRABP2, CRIP1, CSNK1G1, CSPG4, CTH, CTSA, CX3CL1, CYTH2, DCAF7, DCLRE1C, DCUN1D1, DHX16, DNM1L, DOP1A, E2F7, ECM1, EMC2, ERCC6L, ETS1, ETV3, EXOC6B, EZH2, FAF1, FANCI, FGFR3, FRMD6, GALNT3, GATD3, GCSH, H2AC17, H2AC6, H3C3, H6PD, HAS3, HERPUD2, HEY1, HOXA13, IDH2, IGFBP2, ILRUN, INTS12, IPPK, ITPKB, KANK1, KITLG, KLF4, LDHA, LRFN4, LUC7L, MAML1, MAPK1IP1L, MCAT, MCM4, MED1, METAP2, MGLL, MRPS24, MYCBP, MYH9, NACC2, NDUFB7, NEK7, NHLRC2, NME4, NR2F2, NR3C1, NRP1, NUP107, OAF, OTULINL, PCDH7, PCYT1A, PDS5A, PEX10, PGRMC1, PIP4K2A, PLOD2, POLR2L, PPP1R13B, PPP3CC, PPP4R1, PPWD1, PRRX1, PRSS35, PSMD7, RAB11A, RAB31, RBBP8, RECQL5, RHCE, SDHB, SEMA3A, SESN3, SH2B2, SH3BP2, SIK1, SLC12A7, SLC15A4, SLC35D1, SLC41A2, SMAD4, SMG5, SNRNP40, SOX5, SPATS2L, SSB, STX2, SYNJ1, TAOK2, TBC1D9B, TBL1X, TGFBR2, TIAM1, TIMM10, TM9SF3, TMED8, TMEM161A, TMEM243, TPM4, TUT1, TYMS, UBAP2, UBE2E1, UBE2Q1, UBE4B, UNG, VWA5A, YIPF5, ZDHHC11, ZNF189

Column: NIHMS882515-supplement-Supp_Table_4.xlsx-GSEA_Genesets_Analyzed-Unnamed_308
Caption: to annotate differentially enriched biological pathways (Fig. 2b, c, Extended Data Fig. 4, and **Supplementary Table 4a–f**)
Genes (158): ABHD17B, AFF1, ANKRD11, ANKRD40, AP1S3, AP3M2, APIP, ARHGAP15, ARPC1B, ARSJ, ASF1A, ASL, ATP5MC2, ATP6V0D1, BCAR1, BMAL1, BMP6, BMPR1B, BRD8, BRWD1, C1QBP, C9orf85, CACYBP, CAPS, CCNH, CD276, CD47, CDT1, CENPM, CENPQ, CFL2, CIRBP, CKLF, CLCN5, CLIC1, CMTM6, CMTM7, CSNK1A1, CTNNBIP1, DUSP9, EEIG1, EFNB3, EHBP1, ELK1, ETS2, FAF1, FAH, FAM229B, FARS2, FERMT2, FGFR2, FH, FOXJ2, FOXM1, FOXO1, FUBP3, GAREM1, GGA1, GRB2, GSKIP, GTF2IRD1, H2AC4, HEATR1, HEY2, HSD17B11, HYOU1, ID4, IL27RA, IRX5, LAMA1, LIF, LYST, MAT1A, MED24, MKRN1, MMAB, MMP2, MPC2, MPHOSPH6, MRPL11, MSH2, NAPEPLD, NDUFA1, NIF3L1, NME1, NOTCH4, PANK2, PDGFRA, PDS5B, PGM1, PKM, POLR2E, POLR2J, POMK, PPARD, PPP2R2A, PPP3CA, PPP3R1, PPP4R1, PRKAG1, PROS1, PTP4A2, PUS3, PXN, RAB1A, RAB34, RAP1GAP2, RASSF1, RBPJ, RFFL, RGR, RHOV, RNF168, RNF217, ROBO1, RPS27A, RTN3, SAMHD1, SAP30BP, SAXO6, SCIN, SELENOS, SENP7, SERINC3, SFPQ, SH3GLB2, SHMT1, SLC39A3, SLF2, SMAD3, SPTLC2, SQOR, SRSF1, SSH1, SSRP1, STOML2, SUCO, SYNJ2, TFE3, TGFBR2, TGOLN2, THRAP3, TMCC1, TMEM135, TMEM14A, TMEM150C, UBE2E2, UBE4B, ULK1, WDR77, WRAP53, WRN, WWOX, YIF1A, ZCCHC14, ZFAND2B, ZIC4, ZNF207

Column: NIHMS882515-supplement-Supp_Table_4.xlsx-GSEA_Genesets_Analyzed-Unnamed_309
Caption: to annotate differentially enriched biological pathways (Fig. 2b, c, Extended Data Fig. 4, and **Supplementary Table 4a–f**)
Genes (158): ACACB, ACAP2, ADRA1A, AHR, AIFM1, AKAP12, ANP32A, ARHGEF2, ARPP19, ASB6, ATP1B2, B2M, BAIAP3, BBX, BID, BRCA1, BRIX1, C16orf46, C3orf18, CAMKK2, CASP10, CCT5, CD81, CENPN, CEP57, CHD4, CHRDL1, COL4A6, CORO2A, CPNE3, CSRP1, CXCR4, DCC, DDX18, DHX29, DIAPH3, DLG4, EFNA4, EFNB1, EIF4EBP2, FASTK, FOXN3, FOXO3, FUBP1, FUNDC2, GGA2, GJB1, GSTA4, GUCY1B1, H2AC20, HPF1, IFT70A, INSR, INTS10, INTS8, ITGA4, JAZF1, KCTD12, KLHL20, LHFPL6, LPAR1, LRRC20, LUC7L3, MANEA, MBNL1, MCL1, MCM8, MDK, MED12, MED6, MIS18A, MPRIP, MRPL34, MRPL52, MRPS10, MTDH, MYH9, MYO18A, NASP, NCOR1, NETO2, NFIL3, NFKB1, NKAIN1, NKX3-2, NMT2, NOTCH2, NR0B1, NUDT15, NUTF2, OGFRL1, OXSM, PAPOLA, PC, PEX7, PFKP, PLPP3, POLR2I, PPIC, PPP4C, PSMB2, PSPH, PUS7, RAB4B, RBCK1, RBL2, RBM14, REEP1, RELB, RHBDD1, RICTOR, RPL12, RPS3A, RWDD3, SALL3, SAP30BP, SCARA3, SEC24A, SEPSECS, SKIC2, SLC16A14, SLC30A6, SLC7A11, SLCO4A1, SMAD2, SMARCE1, SNX18, SORT1, SPHK1, SPRED2, SRC, STOML2, TAF6L, TANC2, TCERG1, TFRC, TGFA, TIMM50, TM7SF3, TMEM126A, TMEM41B, TOLLIP, TPMT, TPT1, TRAPPC2L, TREX1, TRIM11, UBE2G1, UBE2H, UTP3, YES1, ZBTB38, ZC3H7A, ZGRF1, ZMYND8, ZNF518A, ZNF593, ZNF746

Column: NIHMS882515-supplement-Supp_Table_4.xlsx-GSEA_Genesets_Analyzed-Unnamed_310
Caption: to annotate differentially enriched biological pathways (Fig. 2b, c, Extended Data Fig. 4, and **Supplementary Table 4a–f**)
Genes (157): ABCC10, AKT1, ANKRD17, ANKRD28, ANP32A, ANXA6, ARHGEF28, ART3, ATP1B3, ATP2A2, B2M, B4GALT4, BCKDK, BHLHE40, BPHL, BTF3, BTG3, C1QTNF1, C5orf24, CARD8, CASP10, CCP110, CD302, CLN8, COL4A6, COQ2, CREM, CRYZL1, CTU1, CYB561, DAZAP2, DBT, DDX21, DEXI, DKC1, DLD, DLG3, DLX1, EBP, EBPL, EEF1E1, EFNB2, EHD1, EIF3L, EIF4B, ELL3, ELOB, EPB41L2, FANCG, FASTKD2, FLVCR1, FOXO4, FRAT2, GALNT12, GATM, GBE1, GIMAP5, GJA1, GSTP1, GUK1, H1-5, H2BC9, H3-3B, HIPK1, HMGCS1, HNMT, HNRNPC, HS3ST3B1, IFRD1, INAVA, IRS1, KLHL24, KLHL5, LASP1, LEAP2, LPL, LRRC40, LTBP3, MARCKSL1, MAX, MCM2, MCM4, MDK, MED7, MEGF10, MYDGF, NAV3, NEMF, NFIX, NFS1, NLGN1, NME4, NOL7, NR1D2, NT5DC2, NUDT21, NUP93, OPN3, PALLD, PDK4, PEX13, PFDN4, PHB2, PHF3, PIKFYVE, PIN4, PM20D2, PPIG, PPM1A, PPP2R2A, PRKACB, PRMT1, PROCR, PRPF40A, RANGRF, RARB, RFC4, RHOB, RHOQ, RIMS2, RNF19A, RNF7, ROBO2, RPS29, SDHB, SERINC3, SETX, SFI1, SGPL1, SLC11A2, SLC25A10, SLC25A36, SLC29A2, SMAD7, SMC1A, SMOX, SON, SPON2, SRSF12, SYNJ2, TBC1D24, TCTA, TERF2IP, TFAM, TMEM216, TPP2, TRIM38, TSR3, TUBA1B, TUBB, TUBB4B, UBE2G2, UBP1, UBQLN1, VIRMA, WAPL, ZNF789

Column: NIHMS882515-supplement-Supp_Table_4.xlsx-GSEA_Genesets_Analyzed-Unnamed_311
Caption: to annotate differentially enriched biological pathways (Fig. 2b, c, Extended Data Fig. 4, and **Supplementary Table 4a–f**)
Genes (150): AARSD1, ABHD4, ACIN1, ACSL3, ACTN1, AGFG1, AKT1, ALG9, ANKRD10, ANKRD11, ASXL2, ATP2B1, B3GNT2, B3GNT5, BCL9, BEX4, C1orf162, C5orf15, CALCOCO2, CARHSP1, CCP110, CD276, CDC27, CENPK, CENPV, CHMP1A, CLPX, COL4A6, COPS8, COQ3, COX5A, DENND2B, DPH5, ECHDC2, EIF3I, EIF4H, ELP5, ERRFI1, EXTL3, FAM110B, FBXO21, FER, FKBP4, FLT3LG, FRY, GADD45B, GDI1, H2AC16, H2BC13, HMGN3, HPCAL1, HSPA2, ILRUN, INTS8, IRS1, ISG15, ISG20L2, ITGA4, ITPK1, KAT7, KCNMB3, KHDC4, KIF15, KIRREL1, KNOP1, L2HGDH, LIG1, LIG3, LIMK1, MAN2A1, MAN2B1, MAP1S, MCTP1, MCTS1, MDFIC, MDM2, MEGF6, MRI1, MRPL39, MRPL9, MTDH, MTMR3, MYD88, MYLK, NANS, NCAPG, NDUFA5, NONO, NOTCH2, NR2F1, NRP2, NUP62, PBLD, PDGFC, PDPK1, PDXDC1, PFN1, PIGK, PLAUR, POLD1, POLR2D, PPP1R11, PPP1R12A, PREX1, PRNP, PSMB7, PSMC2, PTPRO, PYROXD2, RAPGEF1, RASSF5, RBPJ, REEP1, RHCE, RPL18A, RPL3, RPS16, RPS3A, SIRT1, SKIL, SLC6A6, SON, SOX2, SPACA9, SRSF2, STK4, STX1A, SUSD5, TAB2, TIGAR, TMEM223, TOP2A, TPD52L1, TRERF1, TRIP13, TTLL4, TUFT1, TWSG1, UBE2H, UCHL3, USP14, VPS41, WDR4, WTAP, WWP1, ZEB1, ZNF16, ZNF24, ZSCAN2, ZWINT

Column: NIHMS882515-supplement-Supp_Table_4.xlsx-GSEA_Genesets_Analyzed-Unnamed_312
Caption: to annotate differentially enriched biological pathways (Fig. 2b, c, Extended Data Fig. 4, and **Supplementary Table 4a–f**)
Genes (153): ABCA2, ABCD3, ACAD8, ACADS, ACSL3, ACVR1B, ADCY6, ADRB2, AK9, AKAP12, AKR1B1, AMER1, APEX1, ARID5B, ATP5F1B, BABAM2, BACC1, BAX, BBX, BCDIN3D, BICRAL, BLM, BOLA1, BUB1, BUB1B, C16orf46, CAMK2D, CANT1, CCNL2, CDCA7, CDK13, CDK16, CDK6, CERK, CHKA, COX8A, CXADR, DAXX, DCUN1D3, DGKD, DHX9, DIAPH2, DRAM1, ELAVL1, ELF2, ETFRF1, ETS1, EVI2A, FOXN3, FUS, FZD1, GABPB2, GPR153, GPR160, GRPEL1, GSS, H2BC15, HSBP1, HSP90AA1, HSPA4L, ID4, IER2, IMMP1L, KCTD2, KIN, LYPD1, MAFK, MAP1B, MAP1S, MDFIC, MDM4, MEGF8, MFSD8, MGAT4A, MRPL11, MSL3, MTMR2, MTUS1, MX1, NAV2, NEDD9, NFYB, NUP62, OARD1, OBSCN, OFD1, OGDH, PALM, PARD3, PCBP1, PCK2, PDGFRA, PEA15, PFN2, PIK3C2A, PIP4K2B, PKD1, PKM, PLPP1, PNRC1, PODXL2, PPP5C, RAB5B, RAD54L, RANBP1, RBL1, REEP4, RETSAT, RFC3, RHOC, RMND5B, RNF41, RPL18A, RPL7L1, RPS24, RSRC2, RUNX1, SAMD4A, SATB1, SCAF8, SEC23A, SERPINI1, SIK3, SIPA1L2, SLC25A10, SLC26A2, SOCS2, SOD1, SOD2, SPTBN1, SRCAP, STK32B, TLE4, TMSB15A, TMTC2, TNS3, TRAF1, TRIM22, TRIM26, TRPS1, TST, TUSC3, UBA5, UBE2G1, UBE2L3, USP22, UTP15, UTP20, WDR31, WEE1, ZCCHC18, ZIC4, ZNF559

Column: NIHMS882515-supplement-Supp_Table_4.xlsx-GSEA_Genesets_Analyzed-Unnamed_313
Caption: to annotate differentially enriched biological pathways (Fig. 2b, c, Extended Data Fig. 4, and **Supplementary Table 4a–f**)
Genes (145): ABT1, ADCY2, AGPS, AHR, ANLN, ARMC9, ATP1B1, ATP2A1, ATP8B1, BABAM2, BBLN, C2orf68, CAMKK2, CCDC117, CCN2, CCNC, CDK12, CDT1, CERS1, CHEK1, CHPF2, CLIC1, CNNM2, COL11A2, CTBP1, DCLRE1C, DEDD, DHCR7, DHPS, DUSP6, EFNA1, EFNA4, ERGIC1, ESD, EXOC4, FAM181B, FAM89B, FH, FHL3, FIBP, FKBP4, FOSB, GALNT10, GET3, GLOD4, GOSR1, GPC6, GPR52, GSE1, GSS, H4C4, HCFC2, HK2, HRAS, HSPA2, IDI1, IDNK, IFRD1, ILRUN, IQGAP1, ISG15, KCNK2, KCNMB4, KIFAP3, KLHL5, KSR1, LCORL, LIMK2, LMNA, LRPPRC, MAEA, MAGEA11, MAP3K13, MAP4K4, MAPKAP1, MBNL1, MCM4, MED22, MEGF9, MICA, MIS12, MYO6, NCBP3, NDOR1, NDUFB7, NEDD4, NEO1, NET1, NMI, NPAS2, NR2F1, NRM, NTHL1, NUDT1, OSR2, PA2G4, PABIR2, PAK2, PCDH18, PDK4, PEBP1, PHB2, PLIN2, PLSCR1, POLG, POLR2B, PPP1R13B, PPP1R35, PRDX4, PRKAG1, PRNP, PRR5, PYGM, RAB3IP, RAB6A, RAD23B, RASD1, RBM19, RBMX, RNF14, RNF4, RO60, RPL22, RPL35, RPS6KA5, SEMA6D, SERPINA3, SH3GLB2, SHFL, SNTB2, SPIN1, SRD5A3, SULF2, TBC1D9B, TCF20, THAP12, THAP4, TMED8, TMEM41B, TRIB3, TRIM16, TRIM28, TRMT5, UBE2N, ZNF302

Column: NIHMS882515-supplement-Supp_Table_4.xlsx-GSEA_Genesets_Analyzed-Unnamed_314
Caption: to annotate differentially enriched biological pathways (Fig. 2b, c, Extended Data Fig. 4, and **Supplementary Table 4a–f**)
Genes (150): ABCC4, ABCC5, ACY1, ADAM10, AGRN, AK1, AKT3, ALAS1, AP2A1, ARMCX1, ASB8, ATP10D, ATP2A3, ATP5F1B, BCKDHB, BMP1, BMPER, BZW1, C14orf93, C17orf100, C18orf32, CALD1, CAMK2D, CAPG, CAPZB, CEBPZ, CHCHD5, CHUK, CITED1, CNN2, CNTNAP1, CPD, CPEB2, CRIM1, CSNK1G1, CYBC1, DCBLD1, DDR2, DNM1L, DRAM1, EIF4A1, EIF4EBP2, ENPP2, FANCL, FCGRT, FNBP1L, FOS, GAA, GCLC, GLMN, GNA12, GPX1, HAUS3, HEATR5A, HEBP1, HNRNPM, HS3ST3B1, HSD17B4, HSPA9, KCNN4, KIF1C, KLF4, KPNB1, LIMS1, LMLN, LRP12, MAT2A, MCM3, MDM4, MED1, MED30, MEIS2, MR1, MRFAP1L1, MST1, MTCH2, MTERF4, MYO18A, NCOA1, NFE2L1, NGFR, NGRN, NOP2, NOTCH4, NR6A1, NUCLEOLIN, NUP54, OAT, OFD1, PAK1, PFDN6, PGAP1, PGPEP1, PHYH, PLK1, PMAIP1, POLR2A, PPAN, PPP1R13B, PPP2R5C, PSAP, PTGES3, RAB5A, RASAL1, RICTOR, RNF122, RPL5, RRM2, SBNO2, SCRIB, SEC14L2, SERTAD1, SLC40A1, SLC8B1, SMAD3, SMPD1, SNX4, SOCS2, SREBF1, SRGAP3, SRSF11, STARD7, STXBP5, TCEAL8, TCP1, TFG, THAP7, TIAL1, TIMM50, TKTL1, TMC7, TMEM151A, TPX2, TRIB1, TSFM, UBE2V2, UBL3, UPP1, WDR77, ZBTB22, ZBTB34, ZBTB38, ZC4H2, ZEB1, ZNF185, ZNF189, ZNF346, ZNF451, ZNF799, ZWINT

Column: NIHMS882515-supplement-Supp_Table_4.xlsx-GSEA_Genesets_Analyzed-Unnamed_315
Caption: to annotate differentially enriched biological pathways (Fig. 2b, c, Extended Data Fig. 4, and **Supplementary Table 4a–f**)
Genes (145): ABHD13, ACAD8, AKT1, ALDH1B1, ANG, APLP2, ATP10D, ATP11B, ATP13A3, ATP5F1A, BACE2, BMAL1, BNIP3L, CACNA2D1, CALCOCO1, CAPG, CCAR1, CD302, CDK5, CERS5, CSK, DST, EDEM3, EEF2K, ELAVL1, ENPP3, ENTR1, EPHA3, EPS15, ETS2, FANCA, FCGRT, FGFR2, FKBP1A, FNBP1, GDI1, GDI2, GNPTAB, GPCPD1, GPD1L, GPM6B, GUK1, H1-2, H2AC11, H2AZ1, H2BC9, HJURP, HPRT1, HSPD1, IFFO1, IGF1R, IKBIP, ING1, ING5, ISCA1, ITFG2, JAZF1, KCNMB3, KPTN, LCN10, LMNB1, LOX, LYAR, MACIR, MADD, MAFF, MAGEA6, MAML2, MAN1C1, MAP3K20, MCM7, MEA1, MICB, MRPL10, MRPL34, MTHFR, MYBL2, MYO18A, NEK1, NIFK, NRG2, OGFR, OGG1, OPA1, OSR2, PDGFA, PEA15, PELO, PHF7, PLPBP, PMP22, POLR1B, POLR2L, PPARD, PPM1F, PRPS1, PRR11, PSEN1, PTPRJ, RABGAP1, RB1, RBMS1, RCC2, RHBDD2, RHBDF2, RIN2, RNF138, RUVBL1, SEPHS1, SGK1, SGTA, SLC45A3, SLFN13, SLK, SNAPC5, SPATA20, SPON2, SPTBN1, ST6GALNAC5, STX8, STYX, SUPT6H, SYDE1, SYNM, TADA2A, TARS1, TBC1D24, TFAP4, TFB2M, TIAL1, TIMMDC1, TMED2, TMEM128, TNFRSF11A, TOLLIP, TOR1AIP1, TRIAP1, TUBB6, UBE3A, UCK1, USP53, YWHAB, ZDHHC5, ZNF250, ZNF317

Column: NIHMS882515-supplement-Supp_Table_4.xlsx-GSEA_Genesets_Analyzed-Unnamed_316
Caption: to annotate differentially enriched biological pathways (Fig. 2b, c, Extended Data Fig. 4, and **Supplementary Table 4a–f**)
Genes (145): ACVR1B, ADCY9, AKT3, ARPC1A, ATM, ATP2A2, ATRX, ATXN7L3B, BAD, BAG4, BMP6, C22orf39, CBX5, CCDC85B, CCN1, CEP152, CHRM3, CHST7, CLCN2, CLTB, CMPK2, CNTROB, COPA, CRIP1, CRNKL1, DAG1, DDAH1, DNAJB1, DUSP23, DUSP9, DZIP1, EEF1A1, ELK1, EMG1, ENC1, ETS1, EZH2, FADD, FADS3, FBXO3, FBXO9, FEM1B, FNTA, FOXM1, FRYL, GAPDH, GOLPH3L, GRK3, GRPEL1, GSTM2, GSTP1, HES1, HHAT, HPS1, HSP90AB1, HSPA1A, HTRA1, ICMT, ING4, JAG1, JAZF1, KCNA2, KDM5B, LAMC3, LMAN2L, LRBA, LYPLA1, MAD2L1, MAP3K13, MAPT, MARCKSL1, MCF2L, MFHAS1, MLLT3, MOB1A, MRPL11, MRPL12, MRPS28, MTF2, MTMR6, MTRF1, MYH10, MYO19, NFKB1, NPAS2, NR0B1, NRG4, NTMT1, NUCB2, OPN3, ORC5, ORC6, PACS1, PAFAH1B1, PALM, PCBP4, PDLIM1, PHKB, PIR, PKP4, PLCL1, POLR2K, PPP1R13B, PPP3CA, PRC1, PRDX4, PREX1, PSEN2, RAC1, RARB, RAVER1, RBM14, RNF122, RPL14, RPL36, RTTN, SAP18, SEC61B, SHOC2, SLC25A38, SLC38A2, SNAP25, SNAPC2, SNX14, SOCS3, SP100, SPRING1, SQOR, SRSF12, TAF12, TBC1D15, TGFA, TIMM50, TMEM100, TNFSF13, TPM4, TRIM6, TRIOBP, TSC22D1, UFL1, VASP, WWC3, ZDHHC5, ZNF24, ZNF85

Column: NIHMS882515-supplement-Supp_Table_4.xlsx-GSEA_Genesets_Analyzed-Unnamed_317
Caption: to annotate differentially enriched biological pathways (Fig. 2b, c, Extended Data Fig. 4, and **Supplementary Table 4a–f**)
Genes (145): AAMP, ACAA2, AKAP1, ALDH8A1, ANKLE2, API5, ATP5PB, AUH, BAG1, BPNT2, C11orf71, CALR, CANT1, CCT6B, CDC42, CDC42BPA, CGREF1, CHUK, CIBAR1, CLCN3, CLCN5, CLN8, CORO1B, CPS1, CXCR4, DCTN1, DESI1, DMWD, DNAJA2, DUSP6, ECI1, EFNA1, EHF, EIF1AX, ELL3, ENOX2, EPHX2, EXOSC6, FBLIM1, FERMT1, FEZ2, FMR1, FRK, GATAD2A, GINS1, GOLGB1, GPRC5B, GTF3C2, HEG1, HSP90B1, HSPA5, IFI16, IGFBP4, ITGAV, KCNMB4, KIF13A, LAPTM4B, LDHA, LLPH, LPAR4, LRRC8C, MAGEH1, MAP1S, MAP3K10, MAPKAPK2, MEN1, METAP1, MIEN1, MKNK2, MOCS1, MTBP, MTMR7, MYBL2, NCOA4, NOL7, NRIP3, NRTN, NUP153, NUP98, OSBPL1A, PAICS, PAK2, PCMT1, PICK1, PIGF, PIGQ, PKD2, PKN2, PPARA, PPP1CB, PPP1R14C, PRKCE, PRR11, PTGR1, PTTG1, RAB40B, RAB4A, RAD54L, RECK, RNF145, RPA3, RPL10, RUNX1, SCRN1, SDC2, SFMBT1, SGK1, SLC35F2, SLC39A10, SMAD5, SMIM14, SNAPC4, SNRPC, SNW1, SPIN4, SQLE, SQSTM1, SRPX, STX8, STXBP1, SYNJ2BP, TAF9B, TCF19, TIMM17A, TIMP3, TMED2, TMEM135, TOP2A, TPST1, TPX2, TRIB3, TRPC1, UBE2H, UQCR11, UQCRC1, VHL, VMA12, VPS13D, XPNPEP1, ZBTB10, ZDHHC17, ZEB1, ZFP2, ZNF212, ZP3

Column: NIHMS882515-supplement-Supp_Table_4.xlsx-GSEA_Genesets_Analyzed-Unnamed_318
Caption: to annotate differentially enriched biological pathways (Fig. 2b, c, Extended Data Fig. 4, and **Supplementary Table 4a–f**)
Genes (146): ABCA3, ACADM, ACSS1, ACTL6A, ADAM17, ALDH4A1, ANG, ANXA4, APOBEC3G, APP, ARNT, ASCC3, ATP6AP2, ATR, AVPI1, BAG1, BCKDHB, BCL2L1, BCR, BEX4, BHLHE40, BICD2, BIVM, BRCA1, C6orf120, CANX, CDKN2C, CHRM1, CHST2, CIP2A, CKS1B, COG2, CSTPP1, CYB5R3, DDAH1, DDX5, DEDD2, DERA, DHX8, DUSP22, EFNB1, ENDOG, ENPP2, ESRRA, FADS2, FAM171B, GALNT18, GNAI2, GNPNAT1, GPR21, GPX1, GTF2H1, H2BC17, HDAC4, HLA-DPA1, HMOX2, HNRNPA2B1, HOMER1, HRK, IFT25, ISG20, KCNJ3, LAMP2, LAPTM4B, LLGL1, MAML1, MAP3K13, MEIS2, MELK, MIS12, MLX, MPST, MTMR4, NAA10, NRP1, OAF, OGA, OIP5, PAK2, PDGFA, PDGFC, PDHA1, PELI1, PFN2, PHB1, PIGM, PNISR, PPOX, PRR11, PTN, PTPRJ, PVR, PWP2, RAD51C, RAI14, RAPGEF1, RARRES2, RBM19, RBPJ, REXO2, RNF14, RNF157, RNF217, RPF1, RPS9, RSL1D1, SAP30, SEH1L, SERPINH1, SET, SLC25A19, SLC44A1, SMAD4, SMARCD1, SMURF2, SNAPC3, SNX30, SRGN, STAT6, STEAP3, STIP1, STK38L, SUFU, SUN1, TBCD, TERF2IP, TGFB1I1, TMEM209, TMEM47, TMSB15A, TOMM20, TRERF1, TSC22D2, TYW3, UBE2B, UCP2, UGP2, UPP1, URM1, USP46, VCPIP1, YES1, ZDHHC5, ZMAT1, ZNF511, ZNF571

Column: NIHMS882515-supplement-Supp_Table_4.xlsx-GSEA_Genesets_Analyzed-Unnamed_319
Caption: to annotate differentially enriched biological pathways (Fig. 2b, c, Extended Data Fig. 4, and **Supplementary Table 4a–f**)
Genes (147): ABCC4, ADI1, AHR, AKT1, ANKRD28, APPBP2, APTX, ARFGEF1, ARHGEF7, ARID4B, ART3, ATAD3B, AURKB, BCAR1, BCAT2, BCL2, BMAL1, BRD2, C1GALT1C1, C8orf33, C8orf82, C9orf72, CALCOCO2, CAMTA1, CC2D1A, CDV3, CENPU, CFDP1, CLASP1, CLIP1, CLPTM1L, CREBRF, CRYM, CTDP1, DGLUCY, DHCR24, DSE, E2F7, EML3, ENPP3, ERCC1, FBXL18, GAL, GOLGA4, GRAMD4, H2BC21, HDAC1, HMGCS1, HSBP1, IDH2, IRAK2, JAK1, KMT2C, LMAN1, LTBR, LYRM1, MAFF, MAGT1, MAP3K7, MAPT, MATN2, MCM7, MGLL, MRPL52, MRPS16, MRPS18B, MTM1, MTMR10, MXD1, NBN, NBPF3, NCOA6, NDUFS1, NFYC, NID2, NME1, NOTCH3, NUMB, OAF, ORC3, OSR2, PDGFC, PDHB, PDLIM5, PDPN, PER3, PIAS3, PIGG, PLA2G4A, PLEKHM3, PLK4, PLPP5, PMEPA1, POLG, PPP2R5B, PRC1, PSMB5, RAB11FIP5, RAP1GDS1, RBAK, RFC2, RPS9, SAC3D1, SALL2, SAP30, SDC4, SEC61B, SFMBT1, SH3BP2, SIAE, SLC25A11, SLC2A6, SLC46A3, SLC48A1, SLC7A5, SPOCK1, SREBF1, SREBF2, SRGAP1, SRGAP3, STK4, STOML2, SUMO1, SVIP, SYTL2, TAF6L, TAGLN2, TCF12, THAP2, TMEM41A, TNFAIP3, TRA2B, TSPO, TUBB, TUFT1, TUT7, UAP1L1, UBA7, UBE2D4, UBLCP1, USP11, USP53, VAPB, YWHAB, ZBTB37, ZEB2, ZNF91

Column: NIHMS882515-supplement-Supp_Table_4.xlsx-GSEA_Genesets_Analyzed-Unnamed_320
Caption: to annotate differentially enriched biological pathways (Fig. 2b, c, Extended Data Fig. 4, and **Supplementary Table 4a–f**)
Genes (140): AATF, ACOX1, ACVR1, ADGRA3, ADSS1, AHR, ARGLU1, ARID3A, ATAD2, ATP13A2, ATP13A3, B4GALT1, BBOX1, BLTP3A, CCDC82, CCDC88A, CCNB2, CCNE2, CCNH, CDK10, CDT1, CDV3, CLIC1, CLNS1A, CMTM8, CRBN, CRYL1, CTBP1, CTNNBIP1, CWC25, DAG1, DEDD, DENND2D, DHCR24, DHX30, DOHH, DPYSL3, EHHADH, ENG, ENTPD7, ETS2, FAM32A, FASTK, FLNA, FOXN3, FYB1, GCLC, GLRX, GPR137B, GPR19, GRB14, HIBCH, HSPB1, HSPD1, ID4, IER2, IFRD2, IKZF2, ISCA1, ITGB1, KAT8, KDM3A, KIRREL1, LASP1, LIMK2, MAP2K1, MAP3K12, MBD4, MBOAT2, MCM3, MRPL12, MRPL37, MRPL49, MRPS10, MRPS30, MT3, MTRR, NAA16, NBR1, NDUFAF7, NIT1, NMT2, NOP53, NOTCH2, NR3C1, NUF2, OS9, PALM, PBK, PCBD1, PCYT1B, PDCD10, PDGFD, PEPD, PHF3, PIGK, PKD2, PLA2G4A, PLD3, PMAIP1, PRDX3, PSMC5, PTGFRN, PTP4A2, RAB14, RAD23B, RASAL2, RBBP8, RBP7, RCBTB2, RNMT, RNPC3, RUSC2, SAP18, SDC2, SIX1, SLC35E1, SLC48A1, SPEF2, STRN3, TAGLN2, TFDP1, THBS4, TKFC, TMBIM1, TMEM160, TRIB1, TSR2, TTK, TUBGCP4, TXNRD2, USP32, VAPA, WWP2, YES1, YPEL5, YWHAZ, ZBED3, ZEB2, ZMYND11

Column: NIHMS882515-supplement-Supp_Table_4.xlsx-GSEA_Genesets_Analyzed-Unnamed_321
Caption: to annotate differentially enriched biological pathways (Fig. 2b, c, Extended Data Fig. 4, and **Supplementary Table 4a–f**)
Genes (143): ABL2, ADORA2B, AIP, ALAD, ANG, ANKLE2, ANXA2, APOC2, ATF3, ATL1, ATP11B, BAG4, BCAP29, BMP2K, BRCA2, BST2, BZW1, CACNA2D1, CADM1, CAP2, CAPN10, CCDC88C, CCT4, CD74, CDCA4, CDK11B, CENPC, CGAS, CORO2B, COTL1, CPS1, CREB1, CREB3L2, CSRP2, DHCR24, DNMT1, DRAM2, EBP, ECH1, ETV5, FAM171A1, FBXL13, GJA1, GSTT1, H4C1, HNRNPA0, HNRNPM, HPS4, HSPA1A, IDH2, IER5, INTS2, IRAK2, ITGB8, JUN, KCNE4, KIF20B, KLF4, KYAT3, LIMA1, LIMCH1, LONP2, LPAR1, LRAT, LSM12, LSR, MAGOH, MAP3K11, MBD3, MBNL1, MCM4, MICAL2, MLF2, MRPS18C, NOTCH4, NQO2, OLAH, OSBPL8, PAK1, PCLAF, PDCD6, PDE9A, PDGFRA, PGF, PHACTR3, PHGDH, PIGF, PLIN2, PLPP3, PMAIP1, POLR3G, PPFIA1, PPIL2, PRPF3, PSMC1, QTMAN, RAB20, RAB7A, RAB8B, RAD51D, RBBP4, RCOR2, RHBDF2, RLIM, RNH1, RUNX1, SEC24B, SETDB2, SETMAR, SLC33A1, SLC35A3, SLC68A1, SLIT1, SNW1, SOX12, SPTBN1, SQSTM1, STING1, STK17B, STK3, STXBP4, TBC1D24, TEX261, THOC7, TIAL1, TLE4, TNKS, TRIM52, TRPC1, TULP4, UBA3, UBE2N, UNC119, USP14, USP9X, WDR12, WLS, XPO1, YIPF6, ZBED4, ZNF263, ZNF347, ZNF644

Column: NIHMS882515-supplement-Supp_Table_4.xlsx-GSEA_Genesets_Analyzed-Unnamed_322
Caption: to annotate differentially enriched biological pathways (Fig. 2b, c, Extended Data Fig. 4, and **Supplementary Table 4a–f**)
Genes (139): ACER3, ADAM10, ADAM23, AKAP11, ALDH3A2, ALKBH6, AMPD2, ANG, B3GNT5, BBS9, BCKDHA, BMP6, BMPR1B, BRCA1, CAP1, CCN2, CCNE2, CDC25B, CELF1, CHUK, CIP2A, CKS2, CLK2, CNN2, DARS2, DCLK2, DDX25, DFFA, DHFR, DHX58, DKC1, DNAJB2, DOK4, DPYSL3, DPYSL5, DYNLL1, ELP1, EMD, ENG, FAM149A, FAM219B, FBP1, GINS4, GLUD2, GNA13, GNAI2, GNG2, GPRC5B, GPX1, GPX7, GRK5, GSE1, H4C4, HCLS1, HNRNPA3, HNRNPLL, HOMER1, HPSE, IL6ST, INPP5F, IP6K2, IVD, KIAA0319L, KLHL12, LDLRAP1, LRRTM2, LSM1, MAP3K2, MAPKAP1, MAST2, MED14, MIF, MIOS, MKNK2, MOSPD1, MRPL9, MRPS34, MRTFA, MYH9, NBR1, NDUFS8, NR1D2, NSD2, NUSAP1, PBXIP1, PCDHGC3, PCGF1, PIK3IP1, PLOD2, POLD1, POLR1C, PRKCA, PRKCI, PRNP, PRRC2A, PSMD7, PSMF1, PTN, PTP4A2, RAB11FIP5, RAD52, RANBP9, RNF130, RNF166, RPLP2, RPS4X, RTL8C, SDHAF2, SERP1, SERPINH1, SFXN3, SIRPA, SOCS2, SORBS1, SOX21, SP3, SPRY2, ST3GAL2, STARD3, STX18, TAX1BP1, TBC1D1, TEX9, TFAP4, TFDP2, TGFB1I1, TIA1, TIAL1, TSNAX, TUBGCP2, UBE2A, UCP2, UST, UTP15, UTP4, WASHC2C, WTAP, XRN2, ZBTB38

Column: NIHMS882515-supplement-Supp_Table_4.xlsx-GSEA_Genesets_Analyzed-Unnamed_323
Caption: to annotate differentially enriched biological pathways (Fig. 2b, c, Extended Data Fig. 4, and **Supplementary Table 4a–f**)
Genes (138): ACOT9, ACSF3, AP2A1, ARHGAP35, ARID4B, ARMCX1, BEND5, BRCC3, BUB3, C1orf54, CANT1, COL3A1, COL6A2, CTBP2, CXXC5, DCT, DDIT4, DDX17, DGUOK, DHRS7, DNMT1, DTL, EBAG9, EIF2AK2, ELF2, ELK1, ELOB, ENPP2, ETF1, FAH, FASTKD1, GPNMB, GRB10, GRK3, GTPBP10, H1-2, H4C12, HDHD5, HK1, HOXD9, IFITM3, INCENP, JUN, KCNB2, LAMP1, LANCL2, LDHB, LRRC57, MACO1, MAP1B, MBD2, MED21, MICU2, MRPL20, MRPL54, MSH3, NF1, NIF3L1, NIPSNAP2, NLK, NME7, NOL6, NOTCH3, NR6A1, NUP62, OPHN1, P2RX5, PAK1, PCNA, PDP1, PFDN5, PFN2, PGAM1, PIGG, PIGU, PLCB1, PLPPR2, PNP, POLR3H, POU3F2, PPARD, PPIC, PPP2R3A, PRDX1, PRIM1, PTN, PYM1, RBBP6, RETSAT, RGS16, ROCK2, RPL12, RPL3, RSRP1, SLC23A2, SLC25A14, SLC48A1, SLC6A8, SLCO4A1, SLIT2, SMARCA2, SMNDC1, SNAP23, SPSB3, SREBF2, SSR3, STK17A, SYNJ1, SYT11, TAB1, TAF1D, TBC1D22A, TCOF1, TCP1, TERT, TFB2M, TFDP1, TGFBR2, TIMP1, TM7SF2, TM9SF1, TPP1, TRAK1, TRIAP1, TRIM2, TSG101, TUBB6, UBE2F, UBXN2A, UHMK1, ULBP3, USP7, VASH1, XRCC2, ZCCHC9, ZFP1, ZNF660, ZRANB1

Column: NIHMS882515-supplement-Supp_Table_4.xlsx-GSEA_Genesets_Analyzed-Unnamed_324
Caption: to annotate differentially enriched biological pathways (Fig. 2b, c, Extended Data Fig. 4, and **Supplementary Table 4a–f**)
Genes (133): ACIN1, AEBP2, AHCYL2, AKT2, ANK3, ANKRD13C, AP5M1, ARFGAP1, ART3, ASH1L, ATP6AP2, ATXN10, BCAR3, CACYBP, CALD1, CD164, CDK13, CGREF1, CHPF, CISD1, COMMD5, CTCF, CYP51A1, DAZAP1, DGKI, DLD, DNAJC13, DNER, DNMT1, DRG1, ECM1, EIF2B4, EIF4G2, ELP4, FABP5, FADS2, FLT3LG, FOXK2, GADD45B, GATAD2A, GDI2, GLTP, GSDME, GTPBP4, GYPC, H4C11, HECTD3, HOXD8, IFNAR2, IGSF3, IPO5, IQCE, KDELR1, KIF11, KIFC1, KTN1, LARP6, LUC7L, LUC7L3, MAPK11, MAPK14, MBD1, MNAT1, MPHOSPH9, MRPL17, MTF2, MVK, NDUFB8, NDUFS8, NOTCH2, NRN1, NUP210, OGFRL1, OSBPL9, OST4, PABPC4, PABPN1, PAK5, PDCD2, PEX6, PFKL, PIGL, PIGO, PIGT, PISD, PITPNB, PLAUR, PLPPR1, POLR3K, POMT1, PPP6C, PRKAR1A, PRPS2, PSME1, PTP4A1, PYCARD, RAB22A, RBBP8, RECQL, REV1, RHD, RIPK2, RPL31, RPL8, RTL6, RUNX1, S100A1, SCAP, SDC1, SFPQ, SLC30A5, SLC45A3, SMG1, SOS1, SPDL1, SRXN1, STK3, TARS1, TIRAP, TRIM5, TRIP13, UQCC3, USP18, WARS1, WDR74, XRCC3, YIPF6, YTHDC1, ZBTB2, ZEB1, ZMIZ2, ZNF10, ZNF770

Column: NIHMS882515-supplement-Supp_Table_4.xlsx-GSEA_Genesets_Analyzed-Unnamed_325
Caption: to annotate differentially enriched biological pathways (Fig. 2b, c, Extended Data Fig. 4, and **Supplementary Table 4a–f**)
Genes (133): ABHD6, ACOX3, ACYP1, AGPAT4, ALDH16A1, AMIGO2, ARFIP1, ARL5A, ATIC, ATP2B4, ATXN7L3B, AURKAIP1, B3GNT9, BAG1, BMPR2, BRIP1, BUD31, CAMKK2, CDC27, CDC45, CDS1, CENPF, CFAP119, CHST2, CISD1, CLDN12, CNPY2, COX5B, COX6A1, CRYM, CTTN, DDX27, DPH3, DSG2, DYNC2H1, ECH1, EDF1, EDNRB, EHD4, EIF3F, ELOVL2, ELP2, ELP3, ENDOD1, ERC1, FADS3, FANCD2, FASTKD2, FOS, FUT9, GFPT2, GMEB1, GPR137B, GPSM2, H4C3, HCLS1, HNRNPUL1, HSD17B11, HSPA5, IER2, IER3IP1, IMPA1, ING1, IRAK2, KAT8, LITAF, LUC7L3, MAP3K14, MAPK10, MED23, MINK1, MRPS6, MTUS1, MYBL2, MYNN, NDUFV3, NKAIN2, NOTCH4, NRP2, NUP93, OGDH, PAFAH1B3, PDIA3, PEX14, PIGH, PLBD1, PLEKHF2, POLA2, POLL, PPP1R15B, PRIM2, PRKRA, PTPN14, RAD50, RAD51, RASSF5, RB1, REEP5, RELCH, RHOU, RIPOR1, RMND1, RNF14, RTF2, RTL8C, S100A10, SACK1D, SAT2, SCAPER, SCIN, SET, SHFL, SLC3A2, SLC41A1, SMPD1, SORL1, SOX21, SPAG5, SPATA7, SPG7, STK11IP, SWAP70, TERF2IP, TMEM107, TNC, TRA2A, TRIM28, TTL, UGCG, UQCR11, XPO5, ZDHHC5, ZNF721

Column: NIHMS882515-supplement-Supp_Table_4.xlsx-GSEA_Genesets_Analyzed-Unnamed_326
Caption: to annotate differentially enriched biological pathways (Fig. 2b, c, Extended Data Fig. 4, and **Supplementary Table 4a–f**)
Genes (134): ACAA1, AGPAT4, ALDH4A1, ALG13, ANKRD10, ANKRD46, APC, ARL6, ASB13, ATG12, BACE2, BACH1, BCAR3, BCKDHB, BCL6, BLM, BRD10, CBS, CCT6A, CDH3, CDK14, CEP170, CHMP1A, CLIP1, CNIH4, CNOT7, COPB1, COX6A1, CTSB, CTSL, DECR1, DHCR24, DTX3, EDRF1, ELP2, ENG, EXTL1, FAM53B, FH, FICD, FNDC3A, FSTL1, FUBP1, FZD1, GAA, GFUS, GJA1, GMPPA, GSN, GYG2, H2AZ1, H4C8, HMGCS1, HNRNPU, IDI1, IRAK1, KAT6B, KIAA0513, KLF6, KMT5A, LAMP1, LAT, LIFR, LPIN1, LPP, LST1, MAFK, MAP4K3, MCM2, MED17, MED6, MEIS1, MET, MINK1, MORN2, MSN, NFKB2, NR6A1, PAFAH1B1, PAPOLA, PARP2, PASK, PDPN, PERP, PFKFB3, PGD, PHKB, PICALM, PIGB, PIGS, PIK3CD, PIK3IP1, PNP, PPA1, RHOA, RNF123, RNF130, RPL34, S100A1, S100A11, SEC23IP, SLC25A3, SLC37A4, SMG7, SNX5, SNX7, SOD1, SPAG5, SPON1, SQLE, SREBF1, ST3GAL4, STK17A, STRAP, TAF9, TCAF1, TCEAL1, THOP1, TMEM218, TMEM80, TMSB15B, TNFRSF11A, TOMM20, TP53, TRIP13, TSR1, TST, TUBA1C, UBR4, VPS54, WDR24, ZBTB25, ZNF273, ZNF544
